Paper: PMC9946261 (part 1 of 4)
Gene lists read by software from the paper's tables and supplementary files (Rummagene). Names were converted to human gene symbols, whatever the organism studied; row order is not kept.

Column: pone.0281182.s008.docx-0-
Caption: limited information or discrepancies in the cellular localization between the databases as shown in **S4 Table**  Protein location discrepancies between the Uniprot and IPA databases.(DOCX)  Click here for additional data file
Genes (18): C7orf57, KLHL38, C5orf46, FAM180B, HSD17B6, RFLNA, TMPRSS4, RNF223, PM20D1, EPHX4, KRT79, C10orf67, ANKRD30B, NKAIN4, PRSS58, ALKAL1, HMSD, C11orf86

Column: pone.0281182.s014.xlsx-p_0_05_1_FPR_Log2_2-Unnamed_0
Caption: gene expression profiles were compared to the pancreatic non-tumor tissue profiles for White patients (**S4 File**)  Gene comparison between non-tumor and tumor tissues from White patients.(XLSX)  Click here for additional data file
Genes (1850): ACP5, CLEC2B, DCAF12L2, WFDC1, SDCBP2, GPR171, BCHE, TMPRSS4, CTRL, DTHD1, BICDL2, MMP7, XKR9, LILRA6, HAMP, KLK8, MFSD2A, EVI2A, TRIP13, TGFBR1, CLEC5A, CAMK2N2, CLPS, CKS2, RHEBL1, IL1RAPL2, DIPK1A, GZMH, FXYD5, BANF2, EIF4EBP3, SLC5A5, GNB4, FPR3, RUNX2, FN1, APOL1, ALDH1B1, CD300A, KLB, CEACAM3, PLA2G5, ANGPT4, CACNB3, NRG2, H3C14, ZSCAN10, NDC80, MT1H, CNIH1, TMEM171, H2AZ1, TLR2, ITGB2, PTTG1, NACA2, CYSRT1, OAS3, SYCP2L, CCRL2, STAC, XXYLT1, GJA1, PCOLCE, LUM, GLDN, CCL11, CCKBR, POMC, QTRT1, PLPP4, PGM2L1, TTC36, SLC35B4, P4HA1, CSMD3, SIGLEC1, KLK1, IFNL2, H2AC16, NR1D1, NXT2, CPVL, MACC1, PRELP, TGFB1, TNFRSF1B, LYPLA1, MUC16, EDAR, CTSD, ITGB6, FRMD6, MYLK2, TMEM176A, RAB22A, NTM, IL11, ECSCR, MUCL3, TRPC3, ANXA1, THSD7B, CCDC13, CENPA, CORIN, TRIM74, PRDM1, NXPE2, ARSI, DCSTAMP, EPCAM, CPA4, PM20D1, APLNR, LRRC19, GPR141, MARCKSL1, PLA2G4F, SLC52A3, FAM241A, TMTC3, SHISA3, COMP, SPC25, KRT19, IL2RA, SCTR, EPHA3, TNFRSF6B, KCNH4, TBX3, C16orf96, C9orf50, FOXQ1, GPX8, FZD1, SHCBP1, OCA2, PLAAT2, SERPINE1, ADGRF1, H2BC14, SACK1D, BBS12, CEACAM6, CDK5RAP3, SERPINA1, BCL2A1, CHEK1, TMEM123, SSC5D, HPN, H2AC13, NNMT, SLC22A3, HRH2, PAIP2B, GDF10, PDPN, SULT1E1, FCGR3A, PRAP1, CHST11, BHLHA15, E2F8, TMEM47, KLRD1, LMNTD2, SCUBE3, ITGA2, IL22RA1, CYSLTR2, SLC16A1, DRAM1, OR2A14, AQP12B, SLC7A7, ALG10B, GCNT3, CYBB, MSMO1, DLGAP5, SLC17A4, HPGDS, AKR1B15, HOXB6, SMAGP, TBXA2R, SEMA3C, LGALS3BP, PLEKHH1, SLC44A1, CRISPLD2, BLCAP, COXFA4L3, CLDN7, EREG, DAW1, CDH11, C3, GOLGA7B, LDLRAD1, CNIH4, PLCD3, HK2, IFITM1, CMTM6, RMI2, C3orf70, KIF11, CLRN3, KCNK2, FPR1, LEMD1, TNFRSF4, RAET1G, IER5L, TEX11, TNFSF15, CYP4F11, P2RY12, TMEM52, IFI30, PPARG, ASB14, COL6A3, FBXO32, TRIM29, C5AR2, FNDC11, HOXD1, OR10G7, CCT8L2, CCL24, FCRLB, AQP12A, TRIM6, MELK, CD58, CLIC4, FOXM1, NUSAP1, H2BC17, PI15, DDIT4L, CCNB2, IDH1, SLCO1B3, MICAL2, CCNA2, TYMS, KRT6B, SGIP1, IL18R1, CDC20, CLCNKA, STRA6, RNF212, GNMT, ELOVL1, RAB26, DIPK1C, PGF, RAB23, KYNU, CD200R1, S100A4, HLA-DRB5, ONECUT1, H2BC3, ASPN, FCGR3B, B3GNT6, CLDN23, H4C12, TSPAN1, APOD, MEX3A, OR10S1, LY6E, THBS2, SDR16C5, KCNIP4, FOXF1, HAVCR1, PANX1, PLP2, TAGLN2, LUZP2, WNT2, CECR2, SPTSSB, LIPA, TTK, VNN1, ASB16, RBMS1, TSPAN5, RHBG, LYPD5, PTGER2, PTGS2, ECT2, ZSCAN4, EFNA5, SFRP4, H3C8, RBPJL, SEMA3A, SPON2, TAFA5, STON1, RRAGC, AIRE, DEGS1, MATN4, S100A16, NUPR1, HK3, AOX1, SLC22A16, AEBP1, CLDN2, VDR, AMHR2, PTGS1, GRN, GALE, MROH6, KCND2, ALPP, TLR8, GJB3, HOXA10, B3GNT5, SEC14L2, KCNJ2, COLEC12, INHBA, NCR1, CSF1R, CLEC7A, SLC39A4, XKR5, MUC4, EPHX2, PKMYT1, CKLF-CMTM1, EGLN3, TM9SF3, GUCA1C, SLITRK1, CENPK, H2AC8, VSIG2, HACD1, ENTPD1, GZMB, SLC2A5, HPGD, ARL4A, ITGAX, IGFBP3, ADGRG4, CLDN11, C5AR1, MKI67, MYL4, DRP2, THY1, FLVCR2, ARHGAP20, RUMY4, CKAP2L, MISP, RFLNA, SELPLG, H2BC11, CENPW, H3C11, FZD7, TMEM165, CD74, S100A11, CLPSL1, CD300LB, COL12A1, ST6GAL2, SLC2A9, CAPG, IGF2BP3, STEAP2, SELP, MMP2, DBNDD2, RIPK2, ARRDC3, ANTXR1, SKA3, DNAH12, TSPO, SPTLC2, A2M, CDNF, ARHGAP42, DEPDC1, IFIT3, POSTN, MMP10, PLXDC2, JPH2, ERVMER34-1, PCOLCE2, KIAA1549L, ACTA2, EIF4E, CREG2, TRAT1, ELK3, LPA, OLFM4, PGK1, TMEM270, ABHD17C, CELA2A, TACSTD2, SLCO4A1, ADAMTS2, MAD2L1, PCDH7, CSTA, RSAD2, C1QTNF2, PYCARD, RAP1B, STOX2, LILRA5, TLX2, CEP164, KAZALD1, TGFB2, KIF4A, LAPTM4A, PDE6G, TIGAR, CATSPER1, P4HA3, HCAR3, SLC7A3, SLC40A1, PLAT, ATP8B4, ANGPTL2, KIF18B, RARRES1, GP2, CLDN4, PYGL, CD248, PLAU, FAM153A, OAS1, FGF11, HCAR2, SERPINC1, STEAP1, BNIP3, SLC6A14, FAM221A, ERO1A, POLR1F, PTGER1, HIGD1A, FAM131B, STYK1, MYADM, FGF20, HSD11B1, RNF145, TTC9, MRC1, BGN, SCRG1, LRRC25, PRSS2, PTAFR, CYBA, GDF11, PLIN5, TMPRSS11D, C8A, OR10G8, ONECUT3, IFITM3, CYP2S1, RPH3AL, AUNIP, LILRA2, CPS1, SDS, HGF, KCNMB4, LPCAT4, C1GALT1, WFDC3, DEPDC1B, CTSC, ECEL1, GOLGA8B, LEF1, FOXL1, SIM2, HOGA1, GPT2, ADORA3, SHISA2, CRTAM, C1R, GPX1, SPSB4, PGBD5, ADAMDEC1, DMBX1, KLF5, CITED1, TMTC1, SNCAIP, MRGPRF, CEACAM5, FKBP1B, ARHGAP23, ESRRG, F5, SPINK1, SECTM1, FRZB, H1-3, HSD17B11, CTSE, RAB31, EMP3, GPR25, ART5, FHDC1, LAMC2, RTEL1, CBFA2T3, DSE, EPS8L3, SPX, DHFR, BIRC5, FER1L5, CYSLTR1, TMEM255A, DUOXA1, SERINC2, HAVCR2, DNMT3B, ADAMTS17, GATA3, ITGB3, NID2, POGLUT2, PNMA1, HOXA13, HOXC6, SPACA3, VSNL1, FOXA1, CD86, MSLN, SERPINF1, ELF4, MRC2, ERC2, TMEM26, H2BC26, DKK3, DPYSL3, TAFA2, TMSB10, PTPRR, DAPP1, CABP4, CFHR1, CA9, FOXJ1, MMP23B, VSTM2L, ARL4C, PCDH1, ADGRL4, EGR2, CST2, SLC2A3, PLN, EPSTI1, LACTB2, GOLGA8G, PTPRQ, CD14, ZDHHC20, NLRC4, ADH4, POGLUT3, CH25H, MYH6, SLC44A4, TREM1, TBC1D2, PCDHB10, SPARCL1, KSR1, MGAT3, CYP46A1, IL9R, HOXB3, MYBPHL, SHISA5, FIBIN, KIF17, C4B_2, TMEM132A, ADM, S100P, MSX2, ATG9B, MAL2, DUOX2, ISL2, HOXA9, MNDA, GPR20, SLC1A2, PCLAF, SMCO2, SGSM1, WFDC2, PTPN20, MYEOV, SPOCK1, RNF128, SLC6A16, APOB, NDNF, MYH7B, BATF, CD55, PROCR, CALHM6, MYH7, AGR3, AS3MT, H1-5, RRAS, LAIR1, LCN2, MGST1, LRFN4, FOXD1, NPHS1, BCAN, EMILIN1, S1PR3, ITGB4, SLC4A11, IFI27, CCDC39, GPR183, PLXNC1, CD300C, ECM1, H4C8, HOXA7, AOC3, RASL11B, ALDH3B2, HPSE, KCNV2, KLK10, TMEM92, B2M, ACSL3, DRD1, NT5C1A, BEST4, DTL, GNAL, LRRC4C, COL5A1, MAP1A, HRCT1, FCGR1A, EFCAB3, GJC2, NAGS, ITGA11, GALNT9, BST2, KIFC1, XDH, MAP6D1, HOPX, HCAR1, SERTAD4, SLC39A10, PLAAT3, UBE2T, TBXAS1, RTP4, NHLRC4, CXCR3, DSG2, CTSO, SAMD13, OLFML1, TREM2, C1QA, DNAJC5B, LAMA4, SHC2, EFNB1, ARHGAP19, TMEM240, LRP1, H3C10, DUSP7, CLDN16, FUT1, CRISPLD1, SLC15A3, GNA15, COL4A2, PLIN2, NAT1, LGALS1, APOC1, IGFBP5, REG4, ZMAT1, ATP2C2, LGR6, PTGFR, NINJ2, KRT16, LGALS4, CPNE8, CKMT1B, GPR4, ITGBL1, TMEM250, ERBB4, PTF1A, KCNK10, HACD4, ERN2, CBS, LGMN, PRSS50, C4A, S100A14, CRACR2B, TUBA1B, PNLIPRP2, F2R, TUBA1C, SLC30A2, MFAP5, TMEM45B, GPHA2, KITLG, ANKFN1, FGF1, SLC35F2, STOM, OR4D5, ARPC1B, KIF14, THBS1, COL4A1, C1QC, GPC6, ACSL4, TLR3, LHFPL5, ASGR1, ADAM22, CUZD1, CD109, CDS1, SLC2A1, PAFAH1B3, IL1A, COL4A3, COL7A1, BCAS1, PNP, SRPX2, SERPINE2, HHIPL2, ZNF469, CCR8, ETS2, GPR34, ERVV-1, PEBP4, TNN, PRDM8, DPY19L1, MAEL, SIGLEC9, ESCO2, SULT1C3, CDCA2, SLC35E4, HILPDA, ACADL, FKBP1A, H2AC25, PODNL1, SOX4, EFCAB6, ABCC6, CDHR2, KIF18A, TNFSF10, ANPEP, SERPINB2, ASPM, MAT1A, SLCO1B1, TSPAN8, LTBP2, NCAPG, SLC47A1, MPZL1, CKLF, C18orf54, SGCA, NEK2, TMEM200A, ADAM28, APOE, ABTB3, CXCL14, UMOD, PNLIPRP1, RP1, ANXA2, CEACAM21, FFAR2, YWHAZ, C2, IZUMO1, SLC25A24, CDC45, FMC1-LUC7L2, HOXA5, TLDC2, SLC43A1, LAPTM4B, CHRM4, PRELID3B, DUSP5, CSTB, EVPLL, B4GALT1, HOXB2, AHR, GPR160, IL1RN, HOXC4, HLA-DRB1, GSTA2, P2RY6, H4C6, MARCO, PTK6, TFAP2A, NMUR2, KRT17, DNASE1, MYRIP, ZBED2, SDK1, ABCA13, SEMA3E, LGSN, SDC1, NEURL1, CTHRC1, UBE2D1, CCDC141, EDNRA, MKNK1, BRSK2, ALOX15B, IQGAP3, ETV1, KLHL30, C4B, ACTR3, TCEA3, SPMIP5, CFAP91, GPR150, PRR15, ACAN, LOXL1, LAPTM5, DCLRE1B, CAV1, CHRNA5, FER1L6, C10orf105, EDIL3, KCTD17, C1QTNF3, BMPR2, SIGLEC12, TRIB2, HOXB5, OASL, ITGB1BP2, H2AC11, HS6ST3, ITGA5, ECE2, PRRG4, CCDC73, BCAR3, TOMM40L, FGB, TRABD2A, TNFRSF21, SEC14L5, FUT2, NT5E, ITPRIP, PAK3, H2AC1, C19orf33, STING1, GATM, ACY1, C11orf86, ABHD3, THBS4, GBP2, WNT10A, LCN6, PROS1, SPP1, AP1S3, NOS1, CPXM2, CD300LF, SPN, FAS, KIF20A, MDK, DKK2, PMFBP1, ZNF703, TM4SF20, PLEKHN1, ALDOA, OPN3, DSCC1, TFPI, HK1, CRLF1, TTN, TUBB3, NRP2, CP, CFAP70, PPP1R14D, ZG16, ORAI1, NIPAL1, CDT1, FCER1G, HECW1, NBL1, VSTM4, TLR4, RGS11, AQP8, GBP3, SIGLEC7, HOXA6, PRSS23, HYAL1, CCDC198, CEACAM16, GRIN2D, HTRA1, TNC, PAQR8, ETHE1, SOX30, TNFRSF18, AKR1C8, PNPLA7, MS4A7, IHH, NQO1, OCIAD2, EFEMP1, DNAH3, LY96, GBP7, CRYBG2, ISM1, CLEC14A, TBX18, LGALS3, SULF2, PDGFRB, CTSS, ALOX5AP, CEMIP, PLAAT5, ELOC, C1QTNF5, SGK2, TM6SF1, IL15, CENPE, LIPH, HPR, CX3CR1, EFNA3, IDO1, AKAP5, OSMR, ERAP2, H3C15, LEPR, AQP9, LHCGR, SLC1A3, NR1I2, LGALS2, ZNF521, ZNF724, KLF15, PCDH18, IGFBP7, CPZ, C1QTNF1, RDM1, IRAG1, CALCB, FLNA, MTFP1, TPX2, ZNF559-ZNF177, COL14A1, FBXW12, MXRA5, PYGB, WNT7A, MSRB3, KCTD16, RAB42, WT1, CLEC4M, SLC16A12, TMC5, HOXA1, RBM24, LILRB4, SLC16A4, GPSM2, IFI44, GZMK, BIRC7, KRT23, STS, NANOG, SKA1, RAET1L, CDKN3, AGER, APOBEC4, FHL2, PAX8, GPR137B, FABP3, CHSY3, ZGLP1, ESAM, BMP4, MATN3, MET, ABRACL, GGT5, MSR1, SPON1, GLRX, CST1, GAS2, MGST3, ITGA3, FXYD3, HOXB4, SEL1L, HLA-DQA1, PSCA, OR4F21, CLEC12A, NKX3-2, PCDHB7, HTATIP2, TINAG, CCDC184, GPR35, DMBT1, PPEF1, SLC11A1, ADAMTS12, TRHDE, FRRS1, TCN1, SLC7A4, RRM2, SKAP2, REC114, PERP, VGLL1, TUG1, MYL9, CACNG8, CRP, POU5F2, FBN1, UGT1A10, TPSB2, EEIG2, NCF2, SNCG, XCL2, PDLIM3, OPCML, CDA, KIRREL2, TRIM54, CDK1, BMAL2, CCDC80, ITGAV, TDO2, CCR5, DPP10, SULT1B1, CD47, PI3, NMU, GASK1B, FOXF2, NOX4, ST6GALNAC1, GPRC5A, CALB2, IGFN1, NCAPH, ADAM9, HMMR, SNX10, FGFR3, B4GALT5, NUF2, CHRNA10, GTSE1, ADORA2B, ZNF385A, GAD1, GLP1R, HTR1B, ARHGDIG, RPS10-NUDT3, VSIG1, PXDN, PRSS3, CHAD, FLRT3, TM6SF2, SPARC, H3C1, RNASE2, CKMT1A, PIMREG, SPOCD1, SRD5A3, LRRN1, PLS3, KLHL4, PRRX2, CSNK1A1L, CPA1, CELA3A, IL2, DDX4, GALC, ZNF267, CALHM5, SLC6A15, CNTD1, S100A3, CCDC154, STRIP2, PDIA2, FBP2, GRPR, UBASH3B, PLK4, ANKRD22, PSMB8, FSTL1, NOTCH3, TNFSF11, C2CD4B, UNC5B, SGCB, CDCA7, MYL11, P3H2, CMTM3, GBP4, F12, NR1I3, CST6, CTRB1, TNFRSF10A, CNTN6, LGR5, SFTA2, ITIH3, EFNB2, HMGA1, SLC37A2, SGO1, EFNA1, SERPINI2, NEIL3, UFSP1, NOD2, CIB4, OSBPL3, ADAMTS14, CTSV, GSTP1, ASS1, TMC7, GCNT1, CCR1, CFAP53, COL8A1, FGL1, SUCNR1, RNF186, ZNF488, EMP1, PLXNA4, RUNX1, TMEM145, COL10A1, TMEM45A, CALCRL, MMP14, MMP28, MYLK, GAPDH, TSKU, NDUFB3, TXNRD1, HEPH, ABCA12, HS3ST1, TGFB1I1, TYMP, PKHD1, BST1, ANLN, CORO2A, RHOC, ATP6AP2, MARVELD1, RUMY1, SUSD2, COTL1, EXO1, H2AC14, CEACAM1, RGL3, SGPP2, SLAMF8, KIF1A, CRIP1, CILP2, PLA2G7, HOXB7, CENPL, BLID, SHH, KIF26B, EGR4, FKBP10, MTFR2, MOB1A, KCNK1, TMEM150B, TMED6, GCAT, SLC9B2, CHODL, ITGB5, NME8, OIP5, SYTL2, H2BC9, BCO1, BACE1, SAMD9, RPL17-C18orf32, BUB1, H2AC12, ADHFE1, CSF2RB, C1QTNF6, RAET1E, GRIK4, CPA2, CCDC158, ZNF474, CTSK, TMEM132E, HAL, PLS1, OR6M1, RPL39L, PKM, COX6B2, ATP4A, PLA2G1B, FBN2, NTSR1, INSL3, DPEP1, H3C2, SLC12A2, SGCD, SLC25A45, LRRC31, TSPOAP1, MYL12A, PRRG3, IL33, NHS, MYL12B, FBXO2, MOXD1, ANTXR2, ST3GAL4, TYRP1, AXL, BNIP5, TGFBI, SLC14A1, HTR2A, OGDHL, S100A6, KIF2C, RHOF, CYP1B1, SERPINB5, CELF5, HPCAL4, CMKLR2, UGT1A1, LAMP5, GJB2, H2BC13, SLC45A3, SCD, S100A10, HTR1D, PLOD2, ACOT7, OR10G4, UNC79, AHRR, CCDC30, CD9, NECTIN4, NLGN4X, EMB, AMTN, ENG, DQX1, HLA-DPA1, XKR4, MUC13, DUOXA2, SLC1A5, ITGB1, RASL12, TK1, MYH3, TWSG1, E2F7, PRDX1, PLA2R1, CST4, H3C12, FAM81B, TRIM50, AMIGO2, PCDHA13, RTKN2, CLIC3, ENKUR, GPX2, IFI44L, BACE2, GNG5, LGALS9, IGSF6, C3AR1, SIGLEC8, TMEM72, PRSS58, KIF12, SPESP1, MX2, GPNMB, UGT1A6, TAP1, FCGR2A, RGN, TMEM154, LRRC32, CCN4, CGREF1, TOP2A, DRAXIN, TNFRSF9, CD4, OAS2, RACGAP1, CHST5, SLC39A5, CD33, LRRC8C, RAB5IF, ERP27, WNK2, TICAM2, NPR3, ALB, FANCD2OS, FAM133A, H4C9, CTSA, GREM1, H3C7, CTRB2, CELSR1, ENO1, PABPC1, PPFIA4, GDPD2, SLC17A9, ADGRE3, SDCBP, ZNF534, DCAF4L1, NOP10, VCAN, NRK, IL1RAP, CCIN, TMEM266, CYRIB, GDF5, IL7, ASPHD2, MALL, GJB4, LTBP1, IL18, ANKS4B, GARIN1B, P2RX1, CSF2RA, AMY1A, CHST6, TPBG, TM4SF1, CHRNB3, UGT1A8, NDUFA12, ABAT, RP1L1, FGFBP1, AFM, ADGRG6, ATP10A, CAP1, IZUMO4, ABCG1, CFH, DGAT2, FOXD2, FPR2, ISG15, PLAAT4, CDH3, CFB, GPR176, TMEM176B, IL31RA, GLI2, HAPLN3, ANKRD30B, FUT3, SARDH, DDIAS, EPPK1, FZD2, RUFY4, TNS4, PLAUR, SLC13A5, DLX5, SERTAD3, PHLDA2, SFN, CCNB1, MMP13, SRMS, REEP3, HS3ST2, HOXA3, GOLGA8F, LMO3, FAM110A, SLPI, JPT1, SLC6A3, CLMP, PROC, DSG3, MMP1, ORC6, CDH13, H3C3, SUPT20HL2, TTYH3, PMAIP1, GLIS1, LRRD1, IL13RA1, MOCOS, FOXP3, TIMP1, TNFSF9, GGH, LAYN, EGF, PTPRO, IGFBP2, CELA3B, AQP3, HERC6, ABCG2, UGT2B11, HHIPL1, CTRC, CDC25C, HOMER2, MYO1E, NID1, COL17A1, HJURP, PGLYRP1, FGF17, COL5A2, ADAMTS6, LAMB3, SQLE, EPHA4, PCDHB8, UGT1A3, C1S, SULF1, CPNE7, MFGE8, ACTB, GAL3ST4, ESM1, RND3, PLAC8, KIF15, HMCN1, S100A9, CD80, GMNN, PRTG, CXCL16, CPXM1, ATOX1, H2AC4, HCCS, VWA3B, GALNT5, PBK, RNF223, LOX, TSLP, CDCA8, TMEM33, GIMAP2, SEMA3F, SLC16A3, PLBD1, HMGB3, MSC, C1QB, TPST2, CD200R1L, TMEM86A, GZMA, SIX1, EPS8, TGM2, AKR1C3, H4C11, TRIM14, PALLD, TUBA4A, IRX5, MTMR11, TRPA1, PLEK2, MXRA8, GLS2, SC5D, FGA, PTH2R, PACSIN1, DSPP, PF4V1, PGM2, SLITRK4, FA2H, TNFRSF11B, COL28A1, SLC46A3, SNAI2, PNLIPRP3, PROP1, CLEC6A, H2AC18, ROR2, POU5F1B, CTNND2, SPC24, SLC6A8, SFTPA2, AGMO, ACOT4, ACSL5, CRABP2, LDHA, TINAGL1, ALDOC, MGLL, ADGRE1, TXN, PITX1, UBE2C, ADAMTSL5, FAM81A, LILRA3, BUB1B, CYB5R2, CPED1, PMP22, CYP21A2, TNFAIP6, STEAP1B, RIC3, ZBTB16, CELA2B, TMBIM1, FERMT1, TRPM8, KCNN4, DKK1, PTGIS, LPAR6, DCN, TIPE1, FOXC2, HMSD, AGBL4, DCHS2, NREP, COL8A2, TMEM54, MST1R, SCEL, NRIP3, PEX5L, C10orf62, NET1, FABP5, AHNAK2, ITGA1, TRPM5, TRPV1, BPIFB1, PDGFRA, B3GNT3, H2AC17, KNL1, FAP, C3orf80, MYOF, AGR2, PRR11, MCU, SP6, FBLN2, SERPINH1, ANXA10, FAM111B, DIO2, UBD, FNDC1, GPBAR1, SORD, MBOAT2, HIF1A, CFHR3, PPFIA2, PARPBP, IL2RG, CTSB, NOX1, PRG4, RAC1, ELOVL6, GNS, TAGLN, RAI14, GLIPR1, PPIA, FOLH1, HRH1, CENPM, ADAM12, CORO6, SEMA7A, GOLGA8A, KCNK13, IRS1, ULBP1, FCGR2B, IYD, FSCN1, PTCHD1, DDI1, F11, DCAF5, VILL, NKAIN3, ENPP6, PTCHD3, SSPN, NRG4, LST1, LAMA3, TM4SF5, H2AC19, DDR2, LANCL3, HAS2, SF3B6, EIF5A2, MPZL2, GABRP, UPP1, CD68, GJA5, TSPAN15, MFAP2, KCNK3, DACT1, ISLR, CLEC19A, CLIC1, ANOS1, RIN1, DCBLD2, SYCN, IFITM2, CDCA3, EFNA2, GALNT4, HTRA3, TYROBP, RHBDL2, TENM4, CXCR2, MND1, GSTM2, TRIM59, CYBRD1, ATP10B, PDZK1, SCN2B, LYPD3, FGF19, OMD, RAD51, IFNGR2, ACTBL2, SULT2B1, DDX60, ABCA1, PPP1R3B, ELFN1, PRR18, UGT1A7, SYPL1, VIPR2, APOA1, OLFML2B, IGFBP1, SFRP2, FAM217A, DERL1, LPAR5, ANO1

Column: pone.0281182.s014.xlsx-p_0_05_1_FPR_Log2_5-Unnamed_0
Genes (129): FOXD1, LANCL3, MUC16, C11orf86, HOXA10, CREG2, IL1A, HOXA6, OR10G8, MMP13, MATN4, MATN3, ENKUR, SACK1D, SOX30, C8A, CEACAM5, AMTN, HOXB5, ADH4, CIB4, LRRC31, CMKLR2, COL17A1, DSG3, ANKRD30B, WFDC2, CCR8, UGT1A7, SCEL, CCIN, PI15, BPIFB1, SPOCD1, SIGLEC8, ISL2, NMUR2, TNFSF9, GPRC5A, GJB2, UGT1A6, GALNT5, GREM1, OR6M1, PITX1, SULT1B1, SERPINB5, GABRP, RP1, PSCA, WNT10A, FPR2, SULT1E1, FGB, EFCAB3, NMU, FGFBP1, KLK10, SFN, SDR16C5, EREG, UGT1A8, KLK8, RAET1L, UGT1A1, DRAXIN, POSTN, SLC7A4, TRIM29, TNS4, DRD1, RBPJL, CEACAM6, CST4, FOXL1, ONECUT3, ACTBL2, CTSE, PNLIPRP3, KRT6B, CFHR3, UGT1A3, GDPD2, CSMD3, TINAG, GNMT, GDF5, LHFPL5, PF4V1, HOXB7, CYP2S1, SLC13A5, PLAAT2, HMSD, DCSTAMP, CLEC6A, SLC6A14, SIM2, S100P, LEMD1, VSIG1, ATP4A, KRT16, CDA, SLC6A15, CACNG8, FGF20, HCAR1, SFTA2, DKK1, KRT17, RDM1, SIX1, GPR141, ALPP, LHCGR, CCRL2, IHH, TMPRSS4, TM4SF20, ANXA10, CP, CST6, CTHRC1, HOXA13, UGT1A10, ALOX15B, TNFRSF6B, AGR2

Column: pone.0281182.s010.docx-0-GENE_ID
Caption: > 2 for overall survival and a decrease in median survival (Fig 5A and **S6 Table**)  Hazard ratio with range and expression range with threshold setting for patient survival using the Kalpan-Meier curve analysis.(DOCX)  Click here for additional data file
Genes (18): TNFRSF11B, HLA-DRA, BCL2L1, HLA-DMB, GSTM1, HLA-DMA, TGFB2, TSPAN8, IL2RG, IL2, FOXP3, HLA-DRB1, CIP2A, B2M, LCK, HLA-DOA, TGFB1, HLA-B

Column: pone.0281182.s012.xlsx-p_0_05-Unnamed_0
Caption: (n = 3) and White patients (n = 9) were identified for 238 genes (**S2 File**)  Gene comparison between non-tumor tissue from Black and White patients.(XLSX)  Click here for additional data file
Genes (1110): FZD5, LSM7, DNLZ, DPEP3, FBXO22, KCNN1, ATP1A3, TMEM222, RRM1, ABRACL, RETSAT, CHRND, MZB1, SNRPD1, CDKN2A, TMEM219, UROD, KRT222, ACBD5, SHH, TMPRSS4, MAN2B1, NWD1, CASP2, USP17L3, TXNDC9, ATP5F1D, CHMP2A, HCRTR1, NOL7, FBXL5, EIF2A, QNG1, UCK1, COPS6, RPUSD3, ARHGAP11A, CDKN2AIP, IRX3, TMEM25, ZMPSTE24, RRM2, POLR2G, RNF185, EPHB2, C15orf61, ARF5, SLC67A2, PGM1, NRSN2, ZNF524, ERCC6L, PSENEN, SERTAD4, CDC7, SEC11A, GPM6A, OR10G8, SCN2B, DNAH2, GPN3, AKR7A3, TXLNB, JCHAIN, ZNF322, EIF1AY, HAUS3, NOPCHAP1, FADD, LRRTM1, C6orf52, SPATC1L, HINT2, TOP2A, TMEM229B, CHST14, SYS1, RPS4Y1, CCDC87, DDX20, ERP29, ATP2A3, NDN, RPL3, ASNSD1, CTNNA2, TSC2, DTNB, C1QTNF7, SDHB, ITGA6, ZMAT3, ATP6AP2, TMEM205, SLC35G6, CDHR3, RAB4B, RALYL, HTR2B, SMUG1, ZNF100, CCDC6, RBP7, SNX17, GTSE1, IDI2, YTHDF2, ZNF750, SFT2D2, EEF1G, MBTPS2, SRD5A3, ATRN, INTS2, LMO1, ZNF845, ADGRB2, ATIC, NDUFB5, TIMMDC1, TYMS, MTCH2, ACBD7, CHADL, COX6C, GNAS, SET, RFT1, GET4, PTTG1, ANGPTL1, TMEM109, TAS2R13, LRATD1, PIH1D2, PALB2, HEXA, DLAT, PPA2, DBR1, RNF139, ANGPTL8, LYRM4, PLA2G4B, TOMM70, XTBD1, CBX5, HDIP1, JOSD2, RRM2B, CYB5A, DOK4, RAD54B, LRRC20, TRIB2, FBP1, FBXO41, DMAC1, CTNND1, TMEM9B, EI24, OR10S1, ACADM, ZBED5, TTI2, PET117, ST8SIA3, RSPH3, P4HA1, HMMR, CPA5, CPT2, JAGN1, KIF11, PLD3, ADGRG2, MDH2, MRPL33, COA3, RPLP2, MPST, CDSN, CDH15, MRPS27, SLC5A10, GSR, PARD6B, THOC7, UBE2V2, SMIM29, BSG, NNT, ATP5F1B, SGIP1, EDARADD, HPS3, PIGB, SLC39A4, GOLGA6L1, HSPA13, HJURP, SCAMP3, HYPK, GATB, EEF1A2, AP2S1, SCAI, ADRA1D, ACOT13, MATN3, FLRT1, YDJC, RTRAF, ELOVL6, NQO1, COX6A1, DLG3, ATP6AP1, TF, SNRPD2, TSSK4, TK1, TMEM240, FEM1A, C1orf56, FXYD3, RSPO1, CIAO2A, MRPL30, RNF26, UXT, TP53TG5, SPCS1, SNRPE, SESN3, POLQ, NR2F6, UBE2I, CLEC11A, RFESD, SIAE, PRSS35, SMPD1, AQP4, MCF2, NSG1, MICU2, PBDC1, EPOP, POT1, GAL3ST4, MMRN2, RNF103-CHMP3, TXN, LRRC4C, RAB25, CASP7, PLEKHB1, MIOS, UBB, TSPAN1, FGFBP3, METTL5, GRHPR, DDX28, SNAPIN, RB1, TESMIN, ACSL6, ZBTB37, NSMCE1, GALNT5, BCAP29, FOXM1, COG8, KDM4D, FBXO15, TMBIM4, MDGA2, TFR2, CHEK2, PAM16, WDHD1, PDZD11, PRDX2, FBXO27, COX4I1, CENPB, IKBIP, SDHAF1, TMEM158, SPATA31G1, ZNF709, HPS6, FAM161B, AMFR, HPN, LTAP1, FSAF1, TLCD1, ZBED8L, DRAM2, PTPRF, IGIP, TAB1, APCS, BLOC1S2, RND2, ANAPC11, TMEM60, BLMH, FGF9, CUL4B, PDRG1, CENPK, LBR, NDNF, CES1, SCYL2, SPTAN1, CUTA, NOSIP, POU5F1B, MON1B, RNASEK, CKMT1B, BAX, BRCA2, SPC24, GAMT, ACRBP, ECHS1, SNAI3, APOL1, SLC67A1, TSFM, CMTR2, IFT22, UBL4A, PRR5, LHPP, NAA20, LAMTOR5, EHD3, ARL6IP1, CLPTM1L, ALG10B, TPSB2, NEFM, CHRNA6, SEMA3E, PRXL2A, PRDX5, LMBRD1, TRMT112, PSMB7, CEPT1, ATP5IF1, IARS1, OLFM1, ACOT1, DNAL1, COX5B, ZNF775, INA, NUTM2A, TRIQK, CTSD, PKMYT1, CWC15, RABAC1, ZDHHC24, CDH12, TTC27, SYPL1, LLGL1, FRZB, GADD45GIP1, KIF18B, GINM1, PIANP, PSMA2, ENAM, ROPN1L, CIB2, PTGES3, KIF20B, ATP6V1E1, HIGD2A, ISCA2, DCHS2, FAM171A2, PSMB5, PKD1, GGN, IMP3, COPZ1, RPA2, RAB14, BMF, C12orf43, ACOT8, CHRAC1, LSM2, ZNF414, COX11, TEK, H1-4, CCDC71, LRRN4CL, KLHL11, ITGAE, POLDIP2, CENPM, ZBED11, BTF3L4, TMEM87B, CD4, PXMP4, CORO1B, LRBA, ACY1, TMEM218, VEPH1, CFAP57, CERS5, SEMA4B, ESM1, PRKACB, GSTA4, OXT, TARBP1, PRUNE1, DARS2, MPDU1, ABCC11, MRPL21, KCNMB2, FOXF2, GBP4, KREMEN2, ACTR8, SERP2, LIG4, HSD17B1, B3GNT3, SLU7, B3GALT2, UBE2C, SLC16A7, CTSO, ZNF518B, ENTREP3, LYPD6B, PDF, LAGE3, SVIP, FCF1, OBI1, DPM3, TTC1, TMUB1, TSPAN32, SLC6A4, UNC119B, MYL11, RAB5IF, CCNY, PRSS54, NRL, NSDHL, LINGO1, ARPIN-AP3S2, FRMPD2, TAPBPL, SLC51A, PIK3R2, LRATD2, B4GALT4, RPL13, LRPPRC, MAN1A1, GAREM1, PCDHAC2, EIF3CL, MAZ, UGP2, RAB11A, ZNF157, DBI, SLC9D1, LAIR2, FAXDC2, MRPL51, TAF1B, NANP, SLC46A1, SUMF2, TM4SF5, DHX40, ZNF19, TRMT61A, PRDX1, XRCC5, RAB18, CD47, PCYOX1, FIGNL1, PFDN1, CD81, DHRS13, B3GNT4, SLC4A11, RNFT1, NUP205, PXDNL, ETAA1, SLC44A3, TRAPPC5, COA6, CYB5D2, CD320, MELK, CPLANE2, PSMD4, LAMP5, DMRTA1, CHRNE, UGT2B11, HINT1, CDH3, SLIRP, ZNF385C, F2R, PCDH17, INSIG2, MS4A8, FDFT1, GJB3, KNL1, SLC44A5, TDP2, EIF2AK1, ODF2L, TMEM200C, SLC25A16, CIPC, KIFBP, ZBTB41, CYP4V2, PC, TRUB1, RPL39L, TSLIG3A, CERKL, CACNA1B, ZNF671, MZT2B, PLAA, ENPP4, SYNGR1, SIKE1, SLC25A46, HSD17B12, PLK4, RPUSD2, OCIAD2, CDK4, TBX21, PROP1, APP, SELENOI, MRPS16, KCNJ11, SLC3A1, TMEM59L, SEL1L3, P2RX4, TYRO3, RAB6B, PTGR3, SAMM50, MDK, ASB3, JKAMP, SLC35A4, OR10G4, C5orf22, COX16, SPON2, LMF2, ZDHHC4, MAST1, UQCRQ, KLHDC3, GINS1, EFNA3, TRAF3IP2, OVCA2, POGLUT3, AGBL5, SLC9C1, ORMDL2, PTK6, SLC29A3, DDAH1, DYNLL2, ASPHD1, IMPACT, PNMA3, STEAP1, NRG1, CHML, CUL5, MCF2L2, H4C3, CARM1, DUSP23, CCDC73, OGDHL, AP1M2, DSN1, VKORC1, S100A2, CZIB, WDR88, SGO1, STK32B, POLR2C, ALG11, PCLAF, TMEM119, SLC25A52, TCTN2, CBR4, GRN, H2AC4, RER1, PDE7B, ERI1, FANCI, SLC52A2, RPP30, TMEM45B, TIGD6, SUSD4, CIRBP, CNGA1, COCH, NIPSNAP2, CSMD3, SMIM7, HROB, CABCOCO1, TNFAIP8L2-SCNM1, PCDHA2, ATRNL1, TTC3, ARL1, LIN9, CES3, ZP3, F8, RTN3, MZT2A, ITFG1, GPR146, MIF, BEX3, DAG1, CFAP20, CCNQ, NDUFA2, TMLHE, BEST2, SCN11A, FAAP20, CCT6A, COL22A1, M6PR, KLHDC2, TMEM151A, APOE, ALG14, MKKS, SLC2A12, PLAAT3, BLM, ATP5MC3, SLC35A3, PCCB, ITM2B, CASR, CTSE, RAMP2, CENPE, MRPL13, PMPCB, C9orf152, LRRC34, RBKS, CNEP1R1, HYCC2, MTX1, VSIG1, DHRS7, SGPP2, GLO1, CDCA2, GUSB, MRPL40, OXLD1, IYD, TMEM68, MRPS9, ASRGL1, ANG, NDUFB7, MDH1, PCGF6, SLC16A13, CCNB1, ZBTB42, CKMT1A, CEMIP, GJB4, MPV17L2, TMEM208, SNX16, KIAA1586, PTP4A2, BATF2, PSMD8, WDCP, TMEM187, TNNC1, ZNF667, ATP8A2, RORB, RHBDL3, SLC25A6, CDIPT, ASPM, CCDC136, LAMP1, NT5DC1, CCDC125, PARP1, WDR62, GANAB, LIAS, HAUS8, SLFNL1, VPS35L, FADS2, RBP2, SGCZ, MITD1, SC5D, DUSP28, APRT, HLA-DMB, MAB21L4, NDUFB10, MYL3, PDCD2, EMC6, ELOB, SPG21, TP53RK, APLP1, SSBP1, FDXR, NUP62, SLC25A18, PIGP, RSPH9, SPINT2, PRDX3, MON1A, OSGIN2, SHANK1, SLC37A2, KDELR3, TMEM106B, TIPE2, PRKAG1, GLRX2, PSMA4, TPI1, CLSPN, SYN1, AKAP3, PODXL2, TWF1, ADAMTSL2, TRMT1L, ASB8, TMEM179B, REPIN1, PIGW, FSIP2, ACE, HSD11B1L, PITHD1, SEPHS1, ALG1, MUC12, PSMA3, MCM10, IL27RA, FUCA1, GC, ZDHHC20, KIAA1143, C17orf75, METRN, MTHFD1, TMEM273, HDAC1, MRPS12, BRI3BP, KY, CDC50A, CCDC28B, STBD1, NAA30, RAC1, SIGLEC12, ODAM, HIKESHI, KLHDC8B, C1QL1, TRAPPC6A, KCNA2, BAG4, RRAGD, APOC1, ABCD2, C4BPB, H2AZ2, GPC2, HJV, ZNF428, PIN4, NDUFA1, TGIF2, CLDN24, SUGT1, FAM8A1, TCEAL1, SMC2, DDX60, ZMAT5, AMN1, CYP2R1, CDC42EP5, HELLS, PTK7, PPA1, CLEC10A, USPL1, EPHX1, ZNRF1, MRPS7, TPSD1, AP1S1, CD5, CLGN, FAM151B, ERVMER34-1, ZMYND12, RDH14, ATMIN, UEVLD, DPH3, TMEM209, CYP4F11, HCN2, MRPS23, WDR83OS, CISD1, HAX1, LAMB4, GPR173, CACYBP, CDK5R1, RAB29, NLGN3, CGRRF1, IMMP1L, MICU3, EIF2AK4, IFT52, ATP12A, KICS2, GEN1, IGLL5, DIAPH3, SEZ6L2, RNF113B, NPY1R, ZCCHC3, ZNHIT1, SATL1, ZSCAN16, SGTB, CRIPT, KCTD18, ARL13A, MKI67, SFT2D3, RNF187, DND1, TMTC3, IRF2BP1, COL10A1, COMMD9, FKBP3, PLOD1, PRRG1, TMEM221, DAXX, BCDIN3D, HMGCS2, AHCY, PCDHA1, MRPS24, SSX2IP, PLSCR2, RNASE6, CD82, ATP5PD, KRT78, PACSIN1, PRXL2B, NTRK2, THAP10, COQ9, NCAPD2, ECHDC1, TMEM33, MESP1, TP53I13, PRSS23, CNIH4, MRPL19, EME1, XYLT2, TCEAL7, BCAP31, UBD, PWP1, HLTF, SUPT4H1, MBNL3, MUL1, NUDT19, MAN1C1, SCP2, ARL6IP6, H2AC21, RFPL2, PSAP, ROPN1, TMBIM6, RAD51AP1, CDT1, TMEM100, TP73, MRPL20, HSBP1L1, METTL13, OXSM, FOXA1, DHCR7, MRPL53, ACP1, SACK1H, TCTA, TAF9, GALM, CALCA, SCUBE2, KIRREL2, CYP51A1, AK7, GET3, ACMSD, TREH, PTPA, GGPS1, ZCCHC17, HMGN4, ATXN1L, APH1A, PGAP4, CYB561A3, RAB22A, ICMT, DCAF17, OS9, NTHL1, OCIAD1, KCNK3, PCBD1, CACNA1I, HEBP2, TPX2, TRUB2, KLK10, ACY3, EYS, SMCR8, OR2A7, THEM6, CASK, P2RY14, ERAP2, TRAPPC4, SALL1, CRYZ, PBK, TSPAN3, MEX3C, GUCY1B1, ARL2, BBS10, TRIM13, DHCR24, AP5M1, SPDL1, LGSN, FUCA2, PCDHA3, JAM2, MYORG, MAGED1, TMEM38A, ALDH5A1, EBP, ATP6V0B, HAUS1, IFI44L, NEB, TEX261, CEP128, AKR1C4, CYP2U1, TCTN1, ALKBH3, PGLS, TMEM18, TACO1, SPPL3, DNAJC4, CRISPLD1, CMC2, CBX8, AP5S1, SPPL2A, SKIC8, SNRPG, GNPTAB, XIAP, B3GNT7, DYNC2I2, EFCAB5, PIGV, UBE2D1, DYRK2, PDCD6, ITM2C, UBE2Q1, C1orf53, PDZD2, PCK2, ZNF574, GINS4, ITIH1, CABP7, DNAJC10, S100A14, BTBD18, TBCA, RWDD2B, N4BP3, HOXD8, TMEM64, LAMTOR2, BCAS1, COX6B1, ZNF639, KIF20A, SLC18A3, ENPP1, EMC9, ZBTB33, SINHCAF, HNF4G, ALG3, POSTN, SLAMF7, CEP41, DECR1, LAMC3, TNFRSF21, MCM2, SLFN13, ETFB

Column: pone.0281182.s012.xlsx-p_0_05_1_FPR-Unnamed_0
Caption: (n = 3) and White patients (n = 9) were identified for 238 genes (**S2 File**)  Gene comparison between non-tumor tissue from Black and White patients.(XLSX)  Click here for additional data file
Genes (196): ATP5F1D, DDN, B3GNT7, RRM1, SLC67A2, PGLYRP1, NSMCE1, CITED1, NPY1R, SNRPG, UBL4A, OR52N2, UBQLN3, ITM2C, ETFB, SPINK5, CFAP141, TACO1, MRPL40, CIB4, WDHD1, CRIPT, PPP6C, TMEM64, CXCL11, FZD5, ALOXE3, CYP26A1, KLHL11, PGM1, HBD, BEX3, CDH3, BCAP31, ICMT, TACR2, SIVA1, POLR2G, C11orf91, KIF11, H1-4, F7, ZNF100, HINT1, TDP2, MDGA2, GADD45GIP1, ZP3, HHIP, PSG3, CPA6, ECHS1, ATP6V1E1, TRAPPC5, HAUS8, SLC1A6, PSG8, CPT2, GPN3, THAP10, CDT1, COPS2, ATP5MC3, ATMIN, RPUSD2, EPHB2, APRT, CCIN, ZNF883, MRPL15, ADRA1D, CRHR2, ZNF709, TRAPPC4, HOXB5, SLC25A38, FAM81A, MZT2A, MTCH2, FXYD3, TALDO1, PPA1, ARTN, MBTPS2, OR13H1, AMY2B, COCH, MEX3C, DBI, AMY1A, SLC25A48, TMEM219, OR56A1, CA6, MRPL20, DLG3, DDAH1, GABRA5, RER1, ARPIN-AP3S2, PINK1, PDCD6, MRPL11, XTBD1, DIAPH3, OR1C1, UROS, PRXL2A, RPUSD3, TK1, HAX1, VHLL, ENTREP3, TFR2, PRRG4, TMEM205, BLMH, COPS6, METTL5, SNX17, ERP29, SGTB, GNAS, COX16, CCDC116, SLC4A1, ATXN1L, NDRG3, TBX22, PSMA3, FCN2, ZNF844, ISCA2, CLEC3B, DYNLRB2, ABCC12, RAMP2, LMF2, TRPC6, MUL1, CARM1, DNLZ, XYLT2, PIGB, UBE2I, WDR83OS, PLSCR2, DDX54, GALM, CSMD3, P2RX4, RTRAF, CGRRF1, DNAJC4, MDH2, SLC15A5, BLOC1S2, SDHB, ZDHHC4, BCHE, ZNF534, MZT2B, SMC2, DUSP23, HPF1, SNTN, LIAS, ZNF556, POLDIP2, SLC39A9, TCTA, NDUFB10, RLBP1, CDIPT, PSG1, FADD, RFESD, ACAP2, TEKTL1, SMIM29, MAN2B1, HAUS1, TRUB2, SAMD1, CDH15, SMPD1, TWF1, UQCRQ, LRRC20, H4C3, OXLD1, CEMIP, PDRG1, KCTD18, CPA1, ATP12A
